Paper: PMC3775436
Gene lists read by software from the paper's tables and supplementary files (Rummagene). Names were converted to human gene symbols, whatever the organism studied; row order is not kept.

Column: JO2013-820953.nxml--Gene_name
Caption: are significantly elevated in serum of metastatic UM patients when compared with nonmetastatic patients (**Table 5**)  Proteomic biomarkers in metastatic UM (explanations below)S-100-βMIAOPNOPN + S-100β + MIAVEGFTSP
Genes (14): PARK7 VIM FABP3 RPSA TPI1 EIF2S1 PSMA3 TUBA1B ENO1 SELENBP1 TUBB ERP29 PDIA3 CAPZA1
